Paper: PMC11216920
Source: Rummagene, which extracts columns of genes from supplementary tables. Genes are given as human symbols even where the study used another organism, and not in the table's order.

Column: FEB4-14-1205-s001.csv--Unnamed_0
Genes (648): ABCF1 ABHD17A ABI3 ACTB ACTG1 ACTN4 ADGRE5 ADGRG1 ADRB2 AKNA AKR1C3 ALDOB ALOX5AP ANP32E ANXA2 ANXA5 AOAH AP3M2 APLP2 APMAP APOBEC3C APOBEC3G APOE APOL6 AQP3 ARAP2 AREG ARHGAP11B ARID5B ARL4A ARL4C ARRDC3 ASCL2 ASF1B ASRGL1 ATAD2 ATOX1 ATP2B1 ATP5ME ATP8A1 AUTS2 B2M B4GALT1 BAX BCL11B BCL2 BCOR BHLHE40 BIRC3 BTG1 C12orf75 C16orf54 C19orf25 C1orf21 C1orf56 CACYBP CAPG CARD16 CARHSP1 CBX3 CCDC88A CCL3L1 CCL4 CCL5 CCND1 CCND2 CCNG2 CCNH CCR7 CCSAP CD2 CD226 CD247 CD27 CD300A CD320 CD3G CD44 CD52 CD63 CD69 CD7 CD74 CD81 CD82 CD8B CDC42SE1 CDC42SE2 CDC7 CDCA3 CDCA7L CDK1 CDK13 CDKN1A CDKN2A CDKN3 CDV3 CEBPB CEMIP2 CENPF CENPH CENPM CENPN CENPW CEP78 CHCHD10 CHD2 CHMP1B CHST12 CKAP2 CKLF CKS1B CKS2 CLDND1 CLEC2B CLEC2D CLIC3 CLSPN CMC1 CORO1A CORO1B COTL1 COX17 CPNE2 CREM CRYAB CSNK1D CST3 CST7 CTBP2 CTNNA1 CTSC CTSL CTSW CX3CR1 CXCR4 CYB5A CYBA CYRIB DAAM1 DCXR DDIT4 DDX21 DDX6 DERL2 DHFR DNAJA1 DNAJB1 DNMT1 DNPH1 DNTTIP2 DOCK2 DOK2 DONSON DSTN DUSP1 DUSP2 DUSP4 DUT DYNLL1 ECHS1 EEF1A1 EFHD2 EFTUD2 EGLN3 EGR1 ELF4 EML2 EML4 ENC1 EPHB6 ESCO2 EZH2 F2R FABP5 FAM76A FANCB FANCI FASLG FCER1G FCGR3A FCHSD2 FEZ1 FGFBP2 FGR FKBP11 FLNA FOS FOSB FOSL2 FTH1 FTL GAB3 GABARAPL1 GADD45A GADD45B GAPDH GBP1 GBP2 GCC2 GIMAP4 GIMAP7 GK5 GLRX GMNN GNG2 GNL3L GNLY GNPTAB GOLGA4 GOLGB1 GON4L GON7 GPR171 GPR183 GPR65 GPX3 GPX4 GSTA1 GSTP1 GTF3C1 GZMA GZMB GZMH GZMK GZMM H1-10 H1-2 H1-3 H1-4 H2AC20 H2AX H2AZ1 H2AZ2 H4C3 HAUS1 HCST HELLS HERPUD1 HILPDA HLA-C HLA-DMA HLA-DPA1 HLA-DPB1 HLA-DQA1 HLA-DQA2 HLA-DQB1 HLA-DRA HLA-DRB1 HLA-DRB5 HMGB2 HMGN2 HNRNPM HOPX HPGD HSH2D HSP90AA1 HSPA1A HSPA5 HSPB1 HSPD1 HSPE1 HUWE1 ICOS ID2 ID3 IDS IER2 IER3 IER5 IER5L IFI6 IFITM1 IFITM2 IFNGR1 IGFBP7 IKZF3 IL2RB IL32 IL7R INTS6 IQCB1 IQGAP2 IRF1 IRF9 ISG15 ISG20 ITGA4 ITGAL ITGAM ITGB2 ITM2A ITM2C IVNS1ABP JMJD6 JUN JUNB JUND KATNAL1 KDM6B KIF11 KIF20B KLF2 KLF3 KLRB1 KLRC2 KLRD1 KLRF1 KLRG1 KPNA2 KTN1 LAPTM4A LAT2 LDHA LDHB LGALS3 LIMA1 LIMS1 LITAF LLGL2 LMNA LMNB1 LPCAT1 LRRCC1 LST1 LTA LTB LYAR LYN MAD2L1 MAF MAFF MAGOHB MAML2 MAP3K8 MAPK1 MATK MBP MCL1 MCM4 MCM7 MDFIC MDH1 METRNL MGAT4A MIDN MKI67 MT-ATP6 MT-CO1 MT-CO2 MT-CO3 MT-CYB MT-ND1 MT-ND2 MT-ND3 MT-ND4 MT-ND4L MT-ND5 MT-ND6 MT1E MT1F MT1G MT1X MT2A MTMR3 MXD3 MXRA7 MYBL1 MYO1F MYO1G NABP1 NAMPT NCAPD3 NCF1 NCOR2 NCR1 NCR3 NDC80 NDRG1 NDUFB1 NFE2L2 NFKBIA NIBAN1 NKG7 NNMT NOSIP NR4A1 NR4A2 NRM NSF NUCB2 NUDT1 NUF2 NUSAP1 ODF2L OGT PABPC1 PASK PBXIP1 PCLAF PCNA PCSK7 PDE4B PDE4DIP PDS5B PFKFB3 PFN1 PGP PHF19 PHLDA1 PHPT1 PIF1 PIK3IP1 PIK3R1 PIM3 PIP4K2A PKIA PKM PKNOX1 PKP4 PLAC8 PLEC PLEK PLEKHF1 PLIN2 PLK3 PLP2 PMAIP1 PPM1L PPP1CB PPP1R14B PPP1R2 PPP2R5C PRDM1 PRDM8 PRDX1 PREX1 PRF1 PRMT9 PRP4K PRSS23 PTGDR PTGER4 PTPN12 PTPN22 PTPN6 PTPN7 PTPRE PTTG1 PYHIN1 RAB11FIP1 RAB27A RAB29 RAB37 RABGAP1L RAP2B RASGEF1B RASGRP1 RBL2 RBM38 RBPJ RCAN3 REC8 RESF1 RFC4 RFWD3 RGCC RGS1 RGS11 RGS2 RHOC RHOH RILPL2 RMI1 RNASET2 RNF19A RNF213 RORA RPL10 RPL11 RPL12 RPL13 RPL21 RPL28 RPL30 RPL32 RPL34 RPL39 RPLP1 RPS12 RPS14 RPS18 RPS19 RPS2 RPS27 RPS27L RPS29 RPS3 RPS3A RPS6 RPS8 RRBP1 RRM2 RUNX3 S100A10 S100A11 S100A4 S100A6 S100A9 S1PR5 SAMD1 SAMD3 SAMD9 SAMSN1 SAT1 SBK1 SC5D SERPINA1 SERTAD1 SERTAD3 SET SGMS1 SGO2 SH2D1A SH2D2A SIRAL2 SIRPG SIT1 SKIL SLA SLC25A40 SLC25A5 SLC2A3 SLC2A4RG SLC30A1 SLC52A2 SLFN11 SLFN13 SLFN5 SMARCA5 SMC2 SMC4 SMCHD1 SNF8 SNRNP27 SNRNP70 SNRPB2 SOCS1 SOCS3 SPC25 SPN SPOCK2 SPON2 SPP1 SRGAP2B SRSF7 SSBP3 ST3GAL5 STARD3NL STAT1 STAT3 STAT5A STK17A STK39 STMN1 SYNE1 SYNGR1 SYNRG SYT11 SYTL3 TCF25 TCF7 TENT5C TES TFDP2 TGFBR3 TIGIT TIMP1 TIPARP TIPIN TK1 TMEM106C TMPO TMSB10 TMSB4X TNFAIP3 TNFRSF1B TNFSF10 TNRC6B TOP2A TPM4 TPST2 TPT1 TRA2A TRAT1 TRIM22 TRIM38 TSC22D1 TSC22D3 TSEN54 TSPYL2 TTC38 TTC39C TUBA1B TUBA1C TUBB TUBB4B TXK TXNIP TYMP TYMS TYROBP TYW1B UBC UBE2C UBE2Q1 UBE2S UBE2T UCP2 UPF3A UQCRQ USP12 USP15 USP28 UTRN VIM VMP1 VPS13C VPS36 VPS37B XBP1 XCL1 XCL2 YAF2 YBX3 YME1L1 YPEL1 YPEL5 YTHDC1 ZBTB20 ZBTB38 ZEB2 ZFP36L2 ZNF292 ZNF331 ZNF350 ZNF395 ZWINT

Column: FEB4-14-1205-s001.csv--Unnamed_7
Genes (647): ABCF1 ABHD17A ABI3 ACTB ACTG1 ACTN4 ADGRE5 ADGRG1 ADRB2 AKNA AKR1C3 ALDOB ALOX5AP ANP32E ANXA2 ANXA5 AOAH AP3M2 APLP2 APMAP APOBEC3C APOBEC3G APOE APOL6 AQP3 ARAP2 AREG ARHGAP11B ARID5B ARL4A ARL4C ARRDC3 ASCL2 ASF1B ASRGL1 ATAD2 ATOX1 ATP2B1 ATP5ME ATP8A1 AUTS2 B2M B4GALT1 BAX BCL11B BCL2 BCOR BHLHE40 BIRC3 BTG1 C12orf75 C16orf54 C19orf25 C1orf21 C1orf56 CACYBP CAPG CARD16 CARHSP1 CBX3 CCDC88A CCL3L1 CCL4 CCL5 CCND1 CCND2 CCNG2 CCNH CCR7 CCSAP CD2 CD226 CD247 CD27 CD300A CD320 CD3G CD44 CD52 CD63 CD69 CD7 CD74 CD81 CD82 CD8B CDC42SE1 CDC42SE2 CDC7 CDCA3 CDCA7L CDK1 CDK13 CDKN1A CDKN2A CDKN3 CDV3 CEBPB CEMIP2 CENPF CENPH CENPM CENPN CENPW CEP78 CHCHD10 CHD2 CHMP1B CHST12 CKAP2 CKLF CKS1B CKS2 CLDND1 CLEC2B CLEC2D CLIC3 CLSPN CMC1 CORO1A CORO1B COTL1 COX17 CPNE2 CREM CRYAB CSNK1D CST3 CST7 CTBP2 CTNNA1 CTSC CTSL CTSW CX3CR1 CXCR4 CYB5A CYBA CYRIB DAAM1 DCXR DDIT4 DDX21 DDX6 DERL2 DHFR DNAJA1 DNAJB1 DNMT1 DNPH1 DNTTIP2 DOCK2 DOK2 DONSON DSTN DUSP1 DUSP2 DUSP4 DUT DYNLL1 ECHS1 EEF1A1 EFHD2 EFTUD2 EGLN3 EGR1 ELF4 EML2 EML4 ENC1 EPHB6 ESCO2 EZH2 F2R FABP5 FAM76A FANCB FANCI FASLG FCER1G FCGR3A FCHSD2 FEZ1 FGFBP2 FGR FKBP11 FLNA FOS FOSB FOSL2 FTH1 FTL GAB3 GABARAPL1 GADD45A GADD45B GAPDH GBP1 GBP2 GCC2 GIMAP4 GIMAP7 GK5 GLRX GMNN GNG2 GNL3L GNLY GNPTAB GOLGA4 GOLGB1 GON4L GON7 GPR171 GPR183 GPR65 GPX3 GPX4 GSTA1 GSTP1 GTF3C1 GZMA GZMB GZMH GZMK GZMM H1-10 H1-2 H1-3 H1-4 H2AC20 H2AX H2AZ1 H2AZ2 H4C3 HAUS1 HCST HELLS HERPUD1 HILPDA HLA-C HLA-DMA HLA-DPA1 HLA-DPB1 HLA-DQA1 HLA-DQA2 HLA-DQB1 HLA-DRA HLA-DRB1 HLA-DRB5 HMGB2 HMGN2 HNRNPM HOPX HPGD HSH2D HSP90AA1 HSPA1A HSPA5 HSPB1 HSPD1 HSPE1 HUWE1 ICOS ID2 ID3 IDS IER2 IER3 IER5 IER5L IFI6 IFITM1 IFITM2 IFNGR1 IGFBP7 IKZF3 IL2RB IL32 IL7R INTS6 IQCB1 IQGAP2 IRF1 IRF9 ISG15 ISG20 ITGA4 ITGAL ITGAM ITGB2 ITM2A ITM2C IVNS1ABP JMJD6 JUN JUNB JUND KATNAL1 KDM6B KIF11 KIF20B KLF2 KLF3 KLRB1 KLRC2 KLRD1 KLRF1 KLRG1 KPNA2 KTN1 LAPTM4A LAT2 LDHA LDHB LGALS3 LIMA1 LIMS1 LITAF LLGL2 LMNA LMNB1 LPCAT1 LRRCC1 LST1 LTA LTB LYAR LYN MAD2L1 MAF MAFF MAGOHB MAML2 MAP3K8 MAPK1 MATK MBP MCL1 MCM4 MCM7 MDFIC MDH1 METRNL MGAT4A MIDN MKI67 MT-ATP6 MT-CO1 MT-CO2 MT-CO3 MT-CYB MT-ND1 MT-ND2 MT-ND3 MT-ND4 MT-ND4L MT-ND5 MT-ND6 MT1E MT1F MT1G MT1X MT2A MTMR3 MXD3 MXRA7 MYBL1 MYO1F MYO1G NABP1 NAMPT NCAPD3 NCF1 NCOR2 NCR1 NCR3 NDC80 NDRG1 NDUFB1 NFE2L2 NFKBIA NIBAN1 NKG7 NNMT NOSIP NR4A1 NR4A2 NRM NSF NUCB2 NUDT1 NUF2 NUSAP1 ODF2L OGT PABPC1 PASK PBXIP1 PCLAF PCNA PCSK7 PDE4B PDE4DIP PDS5B PFKFB3 PFN1 PGP PHF19 PHLDA1 PHPT1 PIF1 PIK3IP1 PIK3R1 PIM3 PIP4K2A PKIA PKM PKNOX1 PKP4 PLAC8 PLEC PLEK PLEKHF1 PLIN2 PLK3 PLP2 PMAIP1 PPM1L PPP1CB PPP1R14B PPP1R2 PPP2R5C PRDM1 PRDM8 PRDX1 PREX1 PRF1 PRMT9 PRP4K PRSS23 PTGDR PTGER4 PTPN12 PTPN22 PTPN6 PTPN7 PTPRE PTTG1 PYHIN1 RAB11FIP1 RAB27A RAB29 RAB37 RABGAP1L RAP2B RASGEF1B RASGRP1 RBL2 RBM38 RBPJ RCAN3 REC8 RESF1 RFC4 RFWD3 RGCC RGS1 RGS2 RHOC RHOH RILPL2 RMI1 RNASET2 RNF19A RNF213 RORA RPL10 RPL11 RPL12 RPL13 RPL21 RPL28 RPL30 RPL32 RPL34 RPL39 RPLP1 RPS12 RPS14 RPS18 RPS19 RPS2 RPS27 RPS27L RPS29 RPS3 RPS3A RPS6 RPS8 RRBP1 RRM2 RUNX3 S100A10 S100A11 S100A4 S100A6 S100A9 S1PR5 SAMD1 SAMD3 SAMD9 SAMSN1 SAT1 SBK1 SC5D SERPINA1 SERTAD1 SERTAD3 SET SGMS1 SGO2 SH2D1A SH2D2A SIRAL2 SIRPG SIT1 SKIL SLA SLC25A40 SLC25A5 SLC2A3 SLC2A4RG SLC30A1 SLC52A2 SLFN11 SLFN13 SLFN5 SMARCA5 SMC2 SMC4 SMCHD1 SNF8 SNRNP27 SNRNP70 SNRPB2 SOCS1 SOCS3 SPC25 SPN SPOCK2 SPON2 SPP1 SRGAP2B SRSF7 SSBP3 ST3GAL5 STARD3NL STAT1 STAT3 STAT5A STK17A STK39 STMN1 SYNE1 SYNGR1 SYNRG SYT11 SYTL3 TCF25 TCF7 TENT5C TES TFDP2 TGFBR3 TIGIT TIMP1 TIPARP TIPIN TK1 TMEM106C TMPO TMSB10 TMSB4X TNFAIP3 TNFRSF1B TNFSF10 TNRC6B TOP2A TPM4 TPST2 TPT1 TRA2A TRAT1 TRIM22 TRIM38 TSC22D1 TSC22D3 TSEN54 TSPYL2 TTC38 TTC39C TUBA1B TUBA1C TUBB TUBB4B TXK TXNIP TYMP TYMS TYROBP TYW1B UBC UBE2C UBE2Q1 UBE2S UBE2T UCP2 UPF3A UQCRQ USP12 USP15 USP28 UTRN VIM VMP1 VPS13C VPS36 VPS37B XBP1 XCL1 XCL2 YAF2 YBX3 YME1L1 YPEL1 YPEL5 YTHDC1 ZBTB20 ZBTB38 ZEB2 ZFP36L2 ZNF292 ZNF331 ZNF350 ZNF395 ZWINT
